Source: Rummagene, which extracts columns of genes from supplementary tables. Genes are given as human symbols even where the study used another organism, and not in the table's order.

Genes (6): BECN1, CDK2, IKBKG, RELA, SRSF1, WWP1
Column: srep08034.nxml--Targeted_human_proteins

Paper: PMC5379509
